Paper: PMC6555845 (part 1 of 2)
Gene lists read by software from the paper's tables and supplementary files (Rummagene). Names were converted to human gene symbols, whatever the organism studied; row order is not kept.

Column: 41467_2019_10482_MOESM7_ESM.xlsx-Supplementary_Data_4-Unnamed_4
Caption: found that six out of the top ten tissues were brain regions (Supplementary Fig. **4**)  Supplementary Data 4
Genes (928): ZNF248, CDC7, ADCY7, CNIH3, ZNF813, ENPP7, DGAT1, COG5, TMEM132B, IFT70A, EPHA2, RAD23A, CNNM3, TNS2, CPEB2, ADAM21, N4BP1, FBN2, OCSTAMP, SLC12A7, KLHL20, TRIM29, JMJD4, ANKRD17, CHCHD1, MKI67, DUOX2, KCNN2, KCNH1, ID2, MYOM2, ZNF385A, LSMEM1, FAHD2A, TUBGCP6, SQLE, SDF2, RNF222, RPAP1, AFG2B, ARHGEF10, ENDOV, ZNF221, ZNF354A, SMPDL3A, HMGCL, CEP120, FN1, EFCAB7, ESCO2, STAB1, NXNL1, USP36, PDE2A, HERC1, PLCL1, DNAJB8, HMG20A, ZXDC, OAS2, SLC38A10, SEMA3E, UGT1A9, NCBP3, MYO5C, L2HGDH, STARD13, EXOSC9, ADAMTS16, LEAP2, ATPAF1, HEATR5B, SWSAP1, ATG12, CACNA1D, GFRA1, ALG10B, GTF2F1, MYPN, CDH11, SATL1, LOXL3, USP2, OR13H1, PIGB, SLC17A2, GTF3C5, ZNF420, PTPRM, VPS51, PITHD1, RANBP3L, CHRNA3, NEB, MRPL54, CD177, DPP8, SIDT1, ATP8A2, PAPPA, ABCG8, SYNE1, ABCA10, PTPRD, TTN, PFAS, NFIC, NUTM2G, FAM151A, RTN2, MICAL3, SETD5, DYNC2H1, KDM6A, RAPGEF2, NOLC1, CHGA, MMRN2, SVIL, NMD3, PML, TRIP4, SPIN3, CMYA5, HR, OR10H2, CAND1, TPTE2, NEDD4L, MILR1, MAP7D3, AKAP7, MTSS2, RRP9, JOSD2, VPS13A, PROCA1, DIS3L, PROM1, CEP290, KATNB1, PI4KA, LRRD1, TRIM66, CRIM1, ME3, PIR, FAM89A, TNC, ATRN, LYRM1, MBOAT2, CCKBR, ZCCHC8, FN3KRP, TRIM69, ANK1, TTC8, CCDC121, METTL21A, AGBL3, ETV2, TUBGCP2, AFAP1L2, VPS39, DUS2, DYSF, DNAH7, MDN1, COL20A1, KLHDC9, PTPRE, DUS1L, FPR2, USP28, PEX12, ZPBP2, SCARB2, KCTD14, DLGAP2, POLE, FFAR1, ITLN1, PLD5, SUCO, TANC2, TMEM67, USP53, DTWD2, KLHDC4, CAMTA2, DOCK7, SPAG4, BCLAF1, STX11, XRCC1, SMCO2, CCDC127, FGGY, PPP2R3A, GET4, COL17A1, ATP8B2, ESPNL, ATP7B, GTPBP3, ESYT2, ZNF527, PCDH9, MR1, FAM194C, TMEM68, ADRA1B, RTTN, KIF3C, SOCS2, USP29, STRIP1, TWSG1, UTP20, BMP10, BCAM, WDR41, TDO2, PGAP6, MEGF6, RHBDF1, DUS3L, CADM3, NECTIN4, EIF2AK3, TNS1, DNAH11, RDH5, WDR72, CHD8, ADAMTS4, CYP51A1, LPAR2, ABCC6, MRI1, CAPN10, C1QTNF7, CYB561A3, KLHL41, CNTN6, IL12RB1, LNX1, SLC37A2, LYPLA2, PCDHGA4, AOPEP, KCTD13, PTER, ZNF397, AP3B2, SLC12A1, SLC9A4, DZIP1, HECW1, GPR37L1, TSSC4, CDH6, ZNF165, GUSB, ITPRID2, DYNC1I1, PIGN, GPX2, H4C6, RNF125, IGSF6, FTSJ1, SLC6A9, EXOC6, GAPT, PI15, SAMD7, SGPL1, PPARGC1B, SLC35E4, NEMF, RRM1, CNNM4, ANKRD36, MZT2B, BTN2A1, COG7, SLC17A3, ADAR, IL1RN, RICTOR, DDX49, GLI3, ASTL, OR51D1, SLCO4C1, ANKLE2, TMEM61, SSTR1, OLAH, IDH2, S1PR4, OR11A1, STC1, FANCC, SLC6A4, STAB2, UNC13D, MFSD6, OSBP2, SNX14, NELL2, OR10Q1, SNAP91, PGK2, EML6, RUFY1, DVL2, GAPDHS, BLTP3A, MKRN2, GRHL2, KLHL42, DSCAM, PER1, FSIP2, NDUFAF1, UQCRFS1, MYH8, MAD1L1, RHOBTB2, PLIN5, DRP2, DNAH1, HAP1, NEIL1, COL6A2, HEPHL1, PARP10, NFIB, FBXO40, CLIP1, HTR6, RXFP1, TGFB1I1, OPN1SW, SOWAHC, ARAP3, GEMIN2, ZGPAT, ACCS, ACD, RNF34, METTL22, CHST2, ATP13A5, ATAD3B, OLFML2A, EPB41L3, ADCYAP1R1, SH3GLB1, SH3RF1, ANXA6, PRRT2, SCNN1B, KEL, HARS1, NXPE4, FAM149A, PRRC2C, PDIA6, MPL, PKDREJ, ITIH4, NECAB1, FOSL1, TBC1D8B, GRIK2, CYFIP2, CFAP91, ZNF654, EEF1AKMT3, TOM1L2, DAP3, SPIRE2, LIPT2, APRT, PAPPA2, CYP2A13, TRANK1, RYR2, BAZ1A, PPFIA2, BRD7, CD93, MUC4, SLC7A4, GDAP1, KCNH2, TKT, TFAP2E, ICAM3, PCDHGA8, SLC22A1, ZNF343, MCM4, GRIA4, VLDLR, IRAK4, GABPB2, FERMT3, ATAT1, GREB1L, CAPN11, FAM114A1, AFG2A, GLG1, ZNF789, EML4, WDHD1, CLRN3, C1orf87, VWA3B, TMPRSS6, ALPG, PKHD1L1, BMAL2, TCHHL1, PCED1A, PSMD7, CCDC141, CIMIP4, DENND2C, THEMIS, CHLSN, TAOK2, GALC, SLC5A8, PARN, COL21A1, COL9A2, FAT2, SH3BGR, AP3D1, VIL1, LARP4, FNTB, ZDHHC1, TNIP3, NCEH1, ZBTB37, RAB3GAP1, CEACAM18, PRL, DUOX1, XDH, ZFR2, FURIN, FZR1, RPL4, MYO9A, PROKR2, TMC7, DDX31, ASTE1, SIK1, SHANK2, TIGD4, ESRP1, SFR1, PCNX4, RAB2B, TMPRSS9, NGLY1, ADGRF3, MICALL1, NID2, SLC26A2, BMP6, MYSM1, RECQL5, SGCG, VAMP5, TTC28, ANKRD16, DTX3, TSG101, ATAD3C, LAMA2, POLI, RPS6KB2, MYOF, TAF1L, SLC2A12, MRPL35, SYNM, SLC37A3, GOLGA7B, CLXN, ADAMTS17, KLRG2, ADA, TRAF5, WRN, OTOP1, PCSK7, ZNF408, UGGT2, ACER2, PLB1, PRTG, SMO, DTYMK, GARNL3, PPP6R2, DLAT, SCN5A, CTBP2, ZNF565, MYO1B, MARCHF9, RAG2, NCOA4, KHK, NDC80, CDAN1, TTC3, PFKFB1, THOP1, LMAN1L, CTTNBP2, HOXA6, TACR2, SCN9A, DLG2, FOXRED2, JSRP1, FKBP11, YTHDC2, HES4, SYT4, TP63, MBL2, TRIP11, LARP1B, LCTL, EVPL, DENND3, SUCLG2, CEP76, NLRP8, SLC15A3, CSAD, PAQR7, ATIC, GNPTAB, GANAB, RBM34, HMCN1, MMP27, MUSK, EDN3, IGFALS, LEPR, SEMA5A, CARD10, PLCB4, CAPN5, OPA1, DLGAP4, GP5, SNX19, ESF1, C1QTNF12, COL11A2, CEP68, DCC, DAGLB, MYO3B, CACNA1H, CLCN2, PLEKHG2, KNTC1, AFF4, MPI, DOCK10, OPCML, HEXB, RNF213, GUF1, RDH12, POM121C, KIF7, LRRIQ4, R3HCC1L, MATN2, HERC2, FPGT-TNNI3K, GRM3, RAP1GAP2, DHRS3, SDK1, TMEM229B, NTF3, TRIM24, NELL1, BLTP2, LRFN4, CARNS1, SERHL2, KLHL17, CPQ, THUMPD3, LMTK1, ARHGEF25, OBSCN, RFT1, CLOCK, CLDN23, LAMC2, ANTXR1, ECRG4, ANO7, IQGAP2, EPB41, CUBN, RAD52, SLC22A5, FAM186A, OR10G9, CEP170, KDM3A, SLC1A5, ADAMTSL2, SLC26A4, FAAP20, UPP2, DAB2IP, GPR179, ACADS, INCENP, GOT2, HMGB4, VPS18, GRB10, MED30, FRMD1, PDE6B, DDX43, CFAP184, CHIA, GUCY2D, GADD45GIP1, LAMA1, VWA8, ADPRS, BAG2, TBL2, ELOA, BCL2L12, MCMDC2, STRIP2, CNIH4, GALNT1, CDC123, RASA1, APBA3, CFAP69, COG8, GNA11, POGLUT2, COL13A1, OR5L2, PTGER2, ABCB9, KNL1, NINL, ATG3, FZD9, PARS2, F5, CAVIN2, RXFP4, OR52E8, CPA6, LRIG1, GARIN3, KATNIP, IARS2, POLG, MSH6, PCDHGA5, GSTCD, ARHGAP24, COMT, ACP4, GRM8, PRR22, PAK6, TDP1, TUT1, AACS, SEPTIN8, LPA, ADARB1, NUP160, GPR87, MBD3L1, KCND3, ZNF655, OMG, TMEM63A, ATG2A, PSMA1, TTC39A, DTNB, APC, MMP21, PLEKHG6, CHADL, ZNF433, LRRC24, CETP, MUC16, USH2A, CHD1L, ITGA5, POLR3B, SLC44A2, NEDD4, PSAT1, ANKRD54, SPAG9, CDK5RAP1, ZNF302, LAMB3, ANKRD35, FGF1, PON2, SEC23A, PLEKHH1, PGK1, EML5, SPATA16, CHRNB3, LZTR1, IGSF8, CPNE2, AZI2, CTDP1, SOHLH1, DRD3, ASMTL, RAB40C, COL12A1, CNTD1, CENPQ, MYOCD, LRP2, BEST2, HGD, INPP4A, SARDH, ATP6V1A, NOMO2, LIFR, SMOC2, TRPC6, CCDC17, RAB3D, ORMDL1, LIAS, TTBK2, SPDL1, ABCA6, ATP6V0D1, SPTB, SLC16A12, RAD54L, EPHB1, AREL1, WHAMM, HIRA, SETD1B, DNAH6, FUT1, DNAI4, VPS13C, SLC1A7, B3GNT6, DNAJC15, TCIRG1, SOAT1, OR10Z1, UGT2B4, TNIP2, CTNND2, PLA2G4A, AP5B1, GRAMD1C, PRAMEF1, MAGI1, STXBP5L, FLNC, ZNF585B, LSM1, COL7A1, RGL3, PLAC8L1, ZKSCAN2, PRMT5, NQO1, LRP12, AKAP6, PTGR3, ING5, FAM219A, OSBPL5, PDE6H, COLQ, ELOA2, TLR3, PCGF1, DAG1, ANKRD33B, METTL25B, IDH1, FBXO22, LMNTD2, SAXO5, ADGRF4, KRT6B, WNT4, CAPZA1, ATP11A, EGF, METRN, BBS2, GALNS, KRT4, HPS3, PRCP, ZNF598, CERT1, DIAPH3, TMEM63B, TULP2, JMJD1C, ZNF443, DGKE, ASPH, SLC25A40, HTR1F, PRDX1, C11orf65, GPI, RPH3A, ECT2, HYDIN, KCTD19, COX6A1, MLLT3, SNRNP40, ANKRD30A, KIAA0319L, VPS45, GORAB, MCF2L, PLIN3, EDEM2, SPG11, FFAR2, CARD14, SPATA7, NECTIN2, CDC25C, CORO7-PAM16, MOCOS, FCSK, GRM4, HACD3, F13A1, MAP2K1, PCIF1, NTN3, ERAP2, DDX60, CHCHD6, SULT6B1, DNAAF9, DHODH, PREB, PCNX2, ZNF675, GTF2A2, ZNF570, FNDC7, OR4N4, SOWAHB, SYNE2, NOTUM, BHLHE41, ZNF844, TRIM50, ENTPD3, HES1, ZNF208, PRAG1, AFAP1L1, ABCC4, PHGDH, CDH15, OLFML3, DENND1A, VOPP1, UIMC1, MSR1, FAM131C, PLXNB1, STK31, ALKBH2, FBXO34, ABCC12, RUNDC3A, MCRS1, CADPS2, WDR3

Column: 41467_2019_10482_MOESM7_ESM.xlsx-Supplementary_Data_4-Unnamed_17; 41467_2019_10482_MOESM5_ESM.xlsx-Supplementary_Data_2-Unnamed_4
Caption: found that six out of the top ten tissues were brain regions (Supplementary Fig. **4**)  Supplementary Data 4
Genes (32): IQSEC2, GABRG2, KCNQ2, GRIN2A, GNB1, STXBP1, WDR45, ARHGEF9, KCNQ3, NEXMIF, PIGA, MECP2, ATP1A3, CHD2, GRIN1, SLC6A1, DNM1, SCN1A, KCNB1, SLC35A2, GNAO1, SYNGAP1, SMC1A, CDKL5, SCN8A, ARX, SCN2A, HNRNPU, SLC2A1, CACNA1A, PCDH19, PURA

Column: 41467_2019_10482_MOESM4_ESM.xlsx-Supplementary_Data_1-Unnamed_4
Caption: When we focused on genes intolerant to null variants in the general population of ExAC**1**  Supplementary Data 1
Genes (29): SCN8A, ZEB2, SPTAN1, SYNGAP1, UBE3A, KCNC1, GPHN, KCNB1, TSC2, MEF2C, CACNA1A, GRIN2D, EEF1A2, GABRG2, PCDH19, SYN1, KCNQ3, KCNT1, SCN1A, SIK1, TSC1, SCN2A, DNM1, WDR45, GNB1, ARHGEF9, GRIN1, SLC1A2, GNAO1

Column: 41467_2019_10482_MOESM13_ESM.xlsx-Supplementary_Data_10-Supplementary_Data_10_Confirmatory_gene-based_burden_test_by_updating_ExAC_to_gnomAD
Caption: using the data of the Genome Aggregation Database (gnomAD32, non-neuro subset of version 2.1, **10**)  Supplementary Data 10
Genes (102): AARS1, TRPM5, ANGEL2, ADGRL4, SLC34A2, BAIAP2L2, PDPR, MYOF, STXBP5L, ARX, SLC39A4, ATP2A1, SYNGAP1, P3H2, NEXMIF, TMC3, ARHGEF19, CACNA1E, PLA2G4D, DNAH3, MSH6, COL7A1, CAMK2A, SCN8A, USH2A, CLCN2, POLR3A, NT5DC3, PDZRN3, GOLGB1, MRI1, DIS3L, SLC7A2, DNMT3L, DAP3, CNGA1, SETD1B, FLII, ABCC1, PCDH19, GRIA4, STXBP1, PIGA, ARHGEF9, OTOP1, HUWE1, PLAT, DTNB, SLC6A9, CAPN10, NDUFS1, FARS2, LAMC2, KRT6B, PKHD1L1, AP5B1, MECP2, EXOC6, SCN2A, MPL, WRN, NF1, TTLL10, KCNB1, HARS1, ZNF280A, ATP7B, SCN1A, DUOX2, PPP3CA, ANKRD26, IL12RB1, MTSS2, WDR45, TTC8, PIGN, HEXB, ASNS, ARFGEF1, NEK4, ABCC3, ATF4, VWDE, CNTRL, MAGEC1, BLNK, KCNQ2, ZC3H13, SLC12A1, CCDC57, GNAO1, EGF, NBEAL1, CAPN11, CDKL5, GRIN3B, PRDX1, SLC22A5, PLCB2, ADRA1B, HR, ATP1A3

Column: 41467_2019_10482_MOESM8_ESM.xlsx-Supplementary_Data_5-Unnamed_11
Caption: found that there is no exonic SNP surpassing the genome-wide significance threshold (P < **5**)  Supplementary Data 5
Genes (1566): FOXI2, IGSF5, CALHM6, TMEM255B, SIGLEC5, PRKAR2B, ZNF490, RNASE4, SP100, GUCY1B1, C20orf96, ADAMTS19, RFX1, UBE2J1, VTA1, EP300, ZFYVE26, HIPK1, LRPPRC, ZNF280B, FOXRED2, CACNA2D1, TNC, FOCAD, C8orf34, APOL1, CRABP1, VWDE, OR4C12, PIK3R1, DCHS2, TFR2, INSYN2B, RFNG, FMOD, RHBG, SFI1, CDH23, RIF1, TET1, SP110, MYO1F, ODAD2, RASGEF1C, PLAGL1, MYH1, TAS2R10, KLHL30, ZFHX3, TBX1, ITGAL, TAF4B, ANKK1, LOXL4, SLC23A1, GAL, BMP15, PROM2, TADA1, FIRRM, AXIN2, AQR, MC1R, BEST3, TBC1D16, TNR, TRH, SNRPF, NEB, SPATS2L, CDC37L1, ATP13A5, HNRNPLL, EXO5, TBATA, ARLN, CCNB3, SCNN1A, MEGF6, NRBP2, SP4, OR52B4, SNAP47, MSTN, WDR20, GNG2, DHX35, ZNF750, TNIP1, EPHB1, ADCY3, IMP3, CEP170B, CYFIP1, ADGRG6, POU2AF2, SYT3, IGFN1, ERN1, METAP1D, TMEM176B, LRRC7, NDUFA10, PRKACG, SMARCD1, FIGN, XRN1, CCDC158, SUMF1, SYNE2, FANCD2, ZEB1, WDR7, CRYBG2, ARHGEF10L, USP6, PDXK, MUC16, PER3, DNAAF1, MPHOSPH6, ZNF648, OR12D3, ZMYND8, PTPA, PDK4, SYNPO2L, BACH2, HIVEP2, ASAP1, ASB15, FGF6, AQP8, TEKT1, EYS, OR51G2, PDGFRB, ZNF496, IGDCC4, RPS6KA2, AMTN, CEP135, CDH4, KCNE4, HMCN1, MAP9, SLC7A14, KRTAP4-8, MAB21L3, DHDH, NLRP11, CCDC89, CLCN1, HIPK4, BAIAP3, BPI, SLC12A3, ZSCAN21, SLC35E3, MZF1, PPP1R12C, MS4A4A, MYBPC1, CHRM2, RPRD2, SCP2, LSP1, ANXA1, CEP250, ARHGAP42, SLC38A10, CCDC54, DNAH1, CENPF, NDOR1, WDR41, NDRG1, PTGIS, OR3A2, GRIK4, KCNQ1, CRMP1, SLC34A1, PTPRN2, DKK3, TRAP1, CCHCR1, ENTREP2, PCDH15, SPATA4, IREB2, ADGRE2, ANO3, CDCA7L, UHRF1, DNMT3A, CHGB, OR51F1, ULK2, AMBN, PRELID3A, DMXL1, PARP15, IFIT1B, RRM1, POMZP3, OR2Z1, RORB, YY1AP1, SIGLEC1, PCSK9, BICD1, BOC, ZFPM2, ZNF276, EVC, COL6A6, RGS11, MICAL3, MIGA2, CSGALNACT1, XPR1, KSR2, PTGFR, SASH1, P3H1, NOL12, NRG2, CDKN1A, CDCP1, MSRB1, KLHL36, CSMD1, TGM1, TRIML2, ANKRD35, LBX1, RPS6KA4, BORCS5, LRP3, CADPS, ABI3BP, KLHDC7A, BRD10, TAF2, TFF1, SIDT1, CDKN2AIP, CAMK2A, SLC23A2, DNAJC7, ALPP, ZNF880, OR5W2, MYO10, IRS4, ZNF133, CMIP, PTPN12, LCE1F, CREBBP, ZNF454, C10orf53, BRCA2, BRD9, TTC34, NBEAL2, NEFM, ZC3H13, SEMA4C, ATF6B, PADI2, GABRE, IDH2, TMEM135, FLNB, REC8, SH3BP4, NOX3, MYT1L, HLA-C, TAP1, RENBP, ZSCAN5B, OR3A1, FAAH, IGF2R, MYO9B, PTGR1, PEX14, ANXA6, EGFL6, PPAT, PALLD, ZNF385D, LGI4, PLCB4, SHROOM3, DIPK1C, PDE10A, CNGB1, VEGFD, HTN3, ATF6, HLA-B, ADCY8, TAAR2, TRUB2, FAM149A, CALR3, ACSF3, GLP1R, NEDD1, ATP8B1, NAMPT, SH2D1B, IQUB, ZNF568, APOH, ETS2, ATP8B3, DDX41, RHCG, EPB41L2, IL17RC, PANK1, ALDH8A1, SHROOM1, HIBADH, TAPBPL, AHNAK2, KRTAP10-1, CNTLN, GFM2, GH1, JAG2, ARPC2, SH3TC2, COG3, ZNF469, IMPA2, FBXW4, NIPA1, EDDM3B, FLG, DSPP, KALRN, DRC7, TOPAZ1, TCP10L, PLCH2, MINK1, CGNL1, SLC7A2, MYOM3, SOS1, EFCAB14, RLN1, ISL2, SPTBN5, LRRC14, CD109, MYH4, FLT3, GRIP1, LMTK1, IPO9, ABCC9, NARF, SEL1L2, NRBP1, DSC2, LUZP1, BRF2, ARHGEF40, VCAN, CCDC86, AKNAD1, CPA2, AK7, PIP5K1A, SYT10, MOGAT1, MCM10, APH1A, RNFT2, MME, MMAB, THRAP3, EMID1, IL13RA2, SSC4D, OR52J3, CARD14, LRRIQ3, MMD2, STK32C, XRN2, PTPN7, ZNF333, LANCL1, PASD1, TACR3, RPP40, PCOLCE2, SPTBN1, MICAL2, SHROOM4, DAZAP2, NT5E, TMEM132C, EBF4, OR10V1, AQP2, ZC3HC1, DYNC2I1, AGBL2, UTY, OPRPN, COL26A1, GNAI1, OGFOD3, DHRS12, PCSK6, PLA1A, TBXT, YWHAQ, CLDN6, NDRG2, SMLR1, ALG8, MFSD1, MAP4K4, CNTN1, NLN, HGSNAT, PRSS41, SMG1, ANAPC4, DUSP16, TUBGCP5, SCUBE1, ZBTB41, NT5C3A, TEX29, CTAG2, NPY4R, PCBP3, LZTS2, ALK, NADSYN1, KATNB1, RBPJL, HERC2, ZFP62, ARAP2, CARS1, SOX11, MRPL28, MAST2, HLA-DRB1, LMF1, PLA2G4F, ZNF862, PER2, ZNF576, KDM4C, UBR5, SYCE1L, RFLNB, ADAMTS17, CCL24, CCNE2, VXN, SLC30A9, PRIMA1, NGRN, DOHH, EGFR, ACVR1, CD163, C1orf87, ERV3-1, GRM7, GADD45GIP1, NID1, GIP, PLIN4, OTOF, ZNF442, ELAC2, TOGARAM2, MALSU1, ABCC8, SEC63, HMGN5, TPGS2, WDFY4, AP1G1, SORL1, PKNOX2, JAG1, ABR, TXLNB, TTC16, SORCS3, SPATA21, VWF, GAA, CELF4, REV3L, ZNF28, PLEKHA3, KCNT1, AHCTF1, PPP1R17, MLXIP, CPEB2, CASP5, HRNR, ADA, HEATR5B, RABL6, ADTRP, CASQ2, RNF43, ELFN1, SENP2, FER1L6, FARP2, MTUS1, NUDT9, SLC34A3, SFXN5, SCTR, PLA2G4A, PODXL, ZNF883, NUP43, SVOPL, TSNARE1, ZNF438, PIWIL4, RPA1, R3HCC1L, LAMA3, KIF16B, ZFP42, PCYT1A, ELOB, DLST, PRICKLE4, DNAH2, PATJ, PLCH1, LRRN3, FAT4, SDK2, PNPLA2, LMF2, ACSBG2, CSTF2T, MECOM, SERINC5, PEX10, SHANK1, CDRT4, MGAT1, UNC5C, TRERF1, TMEM131L, ARHGAP30, DYNC1I1, LRRC3, SLC45A2, SHC2, ADGRV1, RNF114, EGLN3, RNF185, MYOCD, TCP11L1, CCNA2, NKX3-2, GPLD1, SULT6B1, HERC6, ZNF835, ARVCF, TYMS, RBM19, B3GNT4, MGAM, MSH2, GAK, ZNF175, CFTR, CMYA5, C6orf89, RTEL1, SLC38A12, HMX2, TACC3, MEX3D, PLXNA2, RAC2, TCAIM, ARMC5, SUMF2, RGS19, RBM15, SRRM2, VPS4B, DBI, PTPN13, TMC3, RIT2, SPIC, GMFG, CLSTN3, IGSF10, MYBPC2, HAVCR1, TUBGCP3, CCDC102B, NACC2, VWA3B, KCNMB3, TMPRSS4, BCKDHB, ZBTB1, CRH, RNF115, SLC13A5, SLC26A11, DMD, HELZ, ATXN3L, TARBP2, ADPRHL1, OR5AC2, MTMR2, CD22, GINS2, JSRP1, SNED1, ZFP64, IL17RA, GPR132, NAA40, MT1E, H1-3, CADPS2, CIMIP2C, MYH9, KICS2, DGKG, TBCC, RDH5, NUP205, PARN, PIK3C3, MAGEF1, ARFGAP3, RIMBP2, C2CD4B, USP4, PEBP4, CAPN12, BRIP1, GHITM, TRIB3, SOX21, MRPL4, PIGU, GALE, CMTR2, ZNF280C, KRT10, ADAMTSL1, CSNK1E, DNAH17, TFAM, GLDN, ZNF286A, ADAM17, ATP10A, MAP3K20, USP9Y, PDLIM1, CSMD2, KCNK13, MTIF2, AMACR, FGFRL1, COL6A5, PLEKHA5, RP1L1, COL5A1, AKAP9, ARHGEF15, QSOX2, UTP20, RTL1, SORT1, L3MBTL1, CCDC38, PRKAG2, CTNNA3, CIITA, ASPA, UBE3B, OR4C16, MSH4, CALCR, UGT3A1, GDPD4, DPF1, COLEC11, SMOX, PKDCC, LINGO3, VPS53, DNAH7, PVALB, MPI, PHLDA1, KANK1, MDGA1, ADAMTS18, HYLS1, ACADSB, OTOP2, GRM6, TARS2, COL23A1, FHIT, NSMAF, PRDM6, UNC13C, ANKRD33, GNA15, TMEM247, ZNF879, ETV1, TCF7L2, SPHK1, MEP1A, IQCE, CNGA2, KNTC1, CCDC124, TGM6, PECR, IQCC, MED12L, SLC35B2, PLEKHG4B, AGAP1, SECTM1, RPAP1, KIF1B, PPP2R1A, IRAG1, MC5R, C1orf94, EXOC6, PIR, RESF1, GABRA1, ADD1, LCMT1, PNN, RBMXL2, NLRC3, DHRS7, AJAP1, GARIN1A, PGLYRP4, PGLS, NGEF, PTPRZ1, APC2, ATP13A4, SLC61A1, FCAMR, USH1C, ZNF480, WDR75, UGT1A4, BIRC3, SEMA6A, MAPT, CLEC17A, ERICH6B, LAMB1, KRTAP6-3, PZP, PLA2G2F, ADRA1B, TMC4, SMCHD1, FAM3C, SLC17A4, ZNF836, NLRP3, IER2, ENG, NMS, EIF3L, SPINK13, ENAH, TRMT2A, COL8A2, ZNF14, MAP3K7, DPH6, IZUMO2, OXR1, FAS, ZNF630, FMO3, HECTD3, TUBA8, KBTBD8, OR6X1, FCRL5, DCLK3, SZT2, LYAR, LTN1, STARD9, HTR2A, USP19, PCDH7, TLN2, LILRB4, TRABD2B, ABCA13, OR2S2, CCAR1, MUC6, COL7A1, PFKL, PDE2A, TTN, ASAH1, RAPGEF5, PTGES2, REG1B, TBC1D32, CSF2, CD48, GRHL1, MATR3, DOCK1, MUCL3, OPN4, OTOGL, C17orf100, ADAM21, UGT1A6, LAMC3, HELB, ATP1B2, SAMSN1, MRNIP, RBM20, MUC5B, PLCL2, BCAS1, DCAF8L1, CXCL1, RGMA, PLEK, ZNF479, TTBK1, PDZD2, DIXDC1, CSF2RB, FANCL, TAS2R30, NEDD4, FAM53B, OR2M5, PRSS3, SLC4A1, ZNF653, WEE1, CD14, RASA3, AAMP, DDX20, MYH7, NPAS3, SPATC1, FRAS1, PCNX4, SLC12A2, PRDM2, RNF113B, FAT1, JAKMIP3, PRKD1, TMEM82, OR10H1, ZNF804B, ATP1A2, MYO3B, COL18A1, SEC14L1, KCNS3, MAP4K5, FAM81A, MATN3, PAPSS1, ERCC4, HNRNPCL2, MS4A1, WDR1, AFF3, TRPV3, RBM27, SOX7, MON2, ACADL, NPAT, GALC, ITLN1, EXOC3L1, NAAA, STK25, HOMER3, SBF2, SANBR, HEATR3, PIWIL1, VIPAS39, DMTF1, FBXO16, TVP23B, DOK7, MORC4, PSMD12, TEX15, QSOX1, TBC1D31, NOL11, SIRPB1, RNPEPL1, NUGGC, DSG1, GCNT2, IGSF11, CATSPERB, ADAMTS5, ITGA11, SOD2, GFPT2, ITPR1, PKHD1, PIAS2, HIPK3, CFAP45, LYPLAL1, CAPN8, ANXA9, HRCT1, OLIG3, LSM14A, DGKI, PAF1, CCDC171, CYB5R2, CFAP57, FOXQ1, GLTPD2, PTPRQ, ADAMTS6, DOCK10, CASKIN2, CEMIP2, ADARB2, P2RX7, GFY, IL37, SRSF2, DISP1, ADAMTS8, PSAT1, CNKSR1, GLMN, PREX1, NOL4, CACNB2, ELL2, IRAG2, FHIP1B, DFFB, OR52E2, RAP1GAP2, APCDD1L, SIM2, TRAPPC11, ADD3, PLEKHN1, NKX2-6, ABCD3, NDUFA12, HLA-DRA, IL27, KCNH7, DNAH3, RINT1, CLSTN2, APAF1, CHD3, NLRP6, RANBP17, TBC1D9B, EPN3, CACNA1B, PGM2, ZNF300, CETP, SLC35F2, NUDT12, NLRC5, ATF7IP, SDR16C5, NCOA3, RNF126, IFNAR2, TMEM185B, SLC15A1, ANKS6, BARD1, EXPH5, RNF26, PIGX, PLA2G15, GALNTL5, ITGB4, PCSK4, AGO2, OVCH1, NCAM1, CABIN1, LEO1, ST8SIA3, TGM5, SF3A3, SLC11A2, DHRS4L2, PDS5B, SNX16, TBC1D14, SEPTIN9, SERPINB5, RHOD, TAC4, TNXB, HOXB7, OR2L8, AURKA, ACTL6A, GPATCH1, KIF7, AFAP1, CEACAM20, ACTR2, DKKL1, TAF8, RSPH14, GGN, TMEM63B, TMEM161B, P2RX1, IRF3, CCDC91, MN1, TMPRSS11E, ADGRA2, KRTAP10-10, XIRP2, PEX7, VPS18, ELF1, DYNC2I2, SEMA6C, SCN10A, SCGB3A2, CA3, CANX, CFB, LAX1, RPL3, SNX18, KCTD3, TRA2B, IL1RAP, CYLD, NLRP13, GPNMB, ZMYND11, ICA1L, ACACB, FRMD4B, CACNB1, SUPV3L1, CHSY3, THEM4, DOCK11, ATP11A, TRUB1, ACAN, OVCH2, MYO9A, CCDC17, ACER2, CLTCL1, MRPS28, OSBPL6, GSTA1, NFASC, DCAF4, PRSS54, SPATA6L, DDI1, ZNF257, NTF3, GPSM1, BMP1, LLGL1, FRA10AC1, OSBPL5, MRPS17, METTL27, ANKRD11, ITSN2, PTK2B, MREG, UNC79, MYCBP2, TLR1, SSBP2, ADAMTS14, MAP3K9, KIAA0319L, TMEM242, DDX4, DNAH5, ADGRB1, NCOA4, PEAK3, SYNE1, MGST1, CFAP47, SFTPA2, COL6A1, C10orf105, TRIML1, STK31, PGM2L1, PRMT3, NALCN, JAML, ST6GAL2, PCGF3, FMN2, CERS6, WWC1, SPEN, SGMS1, TMTC1, EXOC3L4, ALDH1A2, LY75, NDUFS2, ADAMTS12, CIZ1, FLOT2, PHF19, PLB1, SLAMF8, ROR1, ADCY7, NPFFR1, DHRS3, RAB40A, DRC1, ALDH1A1, SORBS1, CRB2, DNHD1, VANGL2, MTMR7, SMPD1, SLC7A6, BICDL1, MAGIX, KCNJ1, RPGR, CCDC73, KDM4B, MAP2K2, BAIAP2, CDC25B, FAT2, TRAPPC9, TMX1, SGPL1, ZYG11A, KATNIP, KBTBD2, TP73, ABCC3, PCDHA3, CDH2, MARS2, CUBN, NLRP14, DNMT3L, PKD1L2, PTPRK, SLC29A4, ZNF395, SPRR3, DNER, APOB, CNTNAP4, JAM2, ALPK2, NOC3L, TJP3, ABCC11, LAG3, USP40, LRIG1, SDSL, CENPO, KIR3DL1, NLRX1, ZNF93, HELZ2, PTPN4, TMEM61, NCKAP5, CFAP95, COL22A1, OR5AU1, LRP6, CYB561D1, KCNV2, BCAS4, LYRM7, GDF5, MGA, ADAMTS9, PRR18, NSUN4, TMEM260, ZNF462, SLC6A7, SCN4A, MCF2L2, KDM6B, LSMEM2, KRT8, ZNF236, CFAP221, RELN, ZNF221, SCAP, FOXN4, MAPK15, PHYH, CACNA2D3, KRIT1, PRRT1, AMOTL2, UTRN, ATP8B4, KATNAL1, ZNF208, CAPN14, TACC2, F12, KRT79, FUCA2, MTNAP1, CEACAM18, LCE5A, MITD1, COL27A1, PDE4B, DNAI1, SRRM4, NEGR1, IGSF22, SYK, RAB17, RNASET2, SPTLC3, KYAT1, SLC2A2, PTPRB, FNBP1, KIR2DL3, HTR3D, ACTN2, LARP1B, UBASH3A, WNK1, NLRP7, ZNF224, BATF3, CFAP58, PLCG2, NELL1, MS4A6E, SGK2, PPL, PFAS, CELSR1, TMX3, CLHC1, WDR88, TSC2, LCLAT1, ACTN3, DBX1, DDX6, GAD1, CPNE1, MCUB, MUC22, EIF2AK3, METTL21A, FERD3L, PKD1, MICA, GATB, NEFH, INPP4A, HLA-DQA2, KCNC4, RUBCNL, PAX5, SDK1, NCR3LG1, WDHD1, RREB1, LZTS1, IL4R, USH2A, C3AR1, DMBT1, SEMA3E, PHRF1, GPX2, LAMA1, COL4A2, ADAMTS2, CRHBP, TMEM192, CYP4F3, ZNHIT6, C15orf62, PDE4A, HRC, CEP350, ABCA3, MDGA2, MIA3, MTRF1L, ZMYM5, TSHZ2, BMP2, ADH7, LRCH3, CUL4A, DGKH, SPARC, KCNJ6, ABCA2, ALOXE3, TRIM16, NIPSNAP1, RUFY3, PCLO, DBX2, ENPP6, GTF2B, ACTL8, TMTC4, KLHL3, CACNA1A, MAPK6, CDC42BPA, ELMOD2, DHX36, ZCCHC24, OR7A10, SERPINB6, TPRX1, RGS12, ADARB1, MCUR1, DNAJC13, CPXCR1, DGKD, MBTD1, ADCY2, SEH1L, MORC3, MYBBP1A, EIF2AK4, SCRIB, ALKBH3, CCDC34, CYTIP, KRR1, ARHGAP31, SYT9, FSCB, CLEC4F, MRGPRE, H2BW1, TBX18, ZNF687, MUC2, SLC25A37, ITPKA, SLC60A1, HDGFL1, ADH1C, PXDNL, CLCNKA, CHRNA10, ADGRD1, UTP4, COBL, C1orf174, AGRN, ITIH3, MISP, SULF1, IMMT, PLAC8L1, MYO5B, OR4E2, ATP2B2, WNK2, CYP4Z1, TGFBR3, SEMA3C, ANKMY2, AASDHPPT, VRTN, GPC1, CTNNB1, RAB11FIP3, REEP6, TNKS, FNDC7, DUOX1, PPP2R2C, HOXD8, CAND2, SEMA4B, ZC3HAV1, FREM1, DTL, ANKRD30A, SUPT5H, ABI1, ZNF135, LKAAEAR1, TOPORS, NUDT16L1, KRTAP5-7, SHANK2, KIF2C, TRIM5, CAPN11, ROBO3, VIPR1, L3MBTL4, DRD2, DSE, RDH12, DISC1, GRIP2, AGMO, EGLN1, REDIC1, SLC27A4, COL6A2, TRIM6-TRIM34, PROP1, PSMD1, KIFC2, OGFOD1, SLC12A8, ENPP2, CCDC13, VSIG2, ACSM5, ZNF382, PRG4, SSR1, UNC13A, FAM193A, ZNF595, DPP6, PTPRU, ARHGAP23, NPAS2, CABYR, IGLL1, ANKZF1, RNF133, DNAH14, ATP6V1B1, GABRB1, NOX5, SLFN13, LRP1, A2ML1, RHBDF2, ADGRG3, KIF19, INPP5B, RYR2, H1-10, TENM2, GPR45, MACF1, HDAC7, SMC2, PRODH2, ZSWIM6, COLGALT2, HSD17B3, TMEM40, NUDCD1, BBS9, RNF111, RBM43, KRTAP5-11, SCAF11, C16orf86, UTP18, DEFA4, FSAF1, GLS, HDHD3, ARL11, MEF2A, DNAJA2, PCDH11Y, DOCK4, ZNF829, PAX7, SHANK3
